Paper: PMC7728249 (part 4 of 4)
Source: Rummagene, which extracts columns of genes from supplementary tables. Genes are given as human symbols even where the study used another organism, and not in the table's order.

Column: pbio.3000970.s037.xlsx-HGMD-Other_diseases-Gene_Symbol
Caption: To achieve this, we assembled the disease–protein network of COVID-19 and 6 disease categories (**S4 Table**)  Disease-associated genes.(XLSX)  Click here for additional data file
Genes (2262): A2M, AADAC, AADACL2, AARS1, AARS2, ABCA1, ABCA12, ABCA13, ABCA2, ABCA3, ABCA7, ABCB1, ABCB5, ABCC2, ABCC8, ABCC9, ABCG1, ABCG5, ABCG8, ABI3BP, ACACB, ACAN, ACE, ACLY, ACMSD, ACOT7, ACSL1, ACSM3, ACTA1, ACTA2, ACTC1, ACTN2, ACTR3C, ACVRL1, ADA, ADA2, ADAM10, ADAM17, ADAM22, ADAM33, ADAM9, ADAMTS13, ADCY5, ADCY8, ADD1, ADGRG4, ADGRV1, ADH1C, ADH5, ADIPOQ, ADM, ADNP, ADORA1, ADORA3, ADRA1A, ADRA2A, ADRA2B, ADRB1, ADRB2, ADRB3, ADSL, AFF2, AFG2B, AFG3L2, AGBL4, AGER, AGK, AGMO, AGO1, AGRN, AGRP, AGT, AGTR1, AGTR2, AGXT2, AHNAK2, AHRR, AIFM1, AIM2, AIRE, AKAP13, AKAP9, AKR1B1, AKR1C4, AKT2, AKT3, ALAS2, ALDH3A2, ALDH7A1, ALDOA, ALMS1, ALOX12, ALOX15, ALOX5, ALOX5AP, ALS2, ALX1, ALX4, AMD1, AMPD1, AMPD2, AMT, ANG, ANGPT1, ANGPTL3, ANK2, ANK3, ANKRD1, ANKRD11, ANKS1A, ANKS3, ANO3, ANO5, ANTXR1, ANXA1, ANXA5, AOC1, AP1S3, AP3B2, APAF1, APBA2, APBB1, APBB3, APH1A, APH1B, APOA1, APOA4, APOA5, APOB, APOC3, APOE, APOL6, APOM, APP, AQP2, AR, ARAP1, AREL1, ARFGEF2, ARG1, ARHGAP24, ARHGAP45, ARHGEF10, ARHGEF11, ARHGEF15, ARHGEF4, ARHGEF6, ARHGEF9, ARID1B, ARID5A, ARL6IP6, ARMS2, ARSA, ARSF, ARSH, ARX, ASAH1, ASB1, ASCL1, ASMT, ASNS, ASPH, ASTN2, ATF6, ATG16L1, ATG5, ATG7, ATP10D, ATP11B, ATP13A2, ATP13A4, ATP13A5, ATP1A2, ATP1A3, ATP1B1, ATP1B4, ATP2A2, ATP2A3, ATP2B4, ATP5F1A, ATP5F1E, ATP5MJ, ATP6AP2, ATP7B, ATRNL1, ATXN2, AUP1, AUTS2, AVP, AVPR1A, AVPR2, AXIN1, AZIN2, B3GALT6, B4GALT1, BACE1, BAG3, BANK1, BBS10, BCAP31, BCKDK, BCL11A, BCL9, BCLAF1, BCORL1, BCR, BDKRB2, BDNF, BEND2, BHMT, BIN1, BIRC6, BLK, BLMH, BLTP2, BLTP3A, BLVRA, BMP10, BMP2K, BMP5, BMPR2, BOLA3, BPI, BPIFA3, BRAF, BRAP, BRCA2, BRD1, BRSK2, BRWD1, BRWD3, BSG, BTC, BTLA, BTN1A1, BTN2A1, BTNL2, BUB1, C19orf12, C19orf18, C1orf141, C2CD3, C2orf42, C3, C4A, C4B, C5, C5AR2, C9orf72, CACHD1, CACNA1A, CACNA1B, CACNA1C, CACNA1D, CACNA1E, CACNA1G, CACNA1H, CACNA1S, CACNA2D1, CACNA2D2, CACNA2D3, CACNA2D4, CACNB2, CACNB4, CACNG1, CADM1, CADPS, CADPS2, CALCOCO2, CALHM1, CALM3, CALR3, CAMK4, CAPN10, CAPRIN1, CARD14, CARD8, CARD9, CARS2, CASK, CASP12, CASP9, CASQ2, CASR, CAT, CAV1, CAV3, CAVIN4, CBFA2T2, CBL, CBLB, CBX4, CBY2, CCAR2, CCDC14, CCDC18, CCDC198, CCDC85C, CCDC90B, CCL26, CCL7, CCN2, CCND2, CCR1, CCR3, CCR6, CCRL2, CCT7, CD14, CD151, CD163L1, CD2, CD226, CD24, CD244, CD300LF, CD33, CD36, CD38, CD40, CD40LG, CD55, CD58, CD59, CD6, CD86, CDC42BPB, CDCA7L, CDH11, CDH2, CDH5, CDH8, CDHR3, CDK11A, CDKL5, CDKN1A, CDKN1B, CDKN1C, CDKN2A, CDSN, CDX2, CEL, CELF6, CEP170B, CEP41, CEP68, CERS6, CFAP251, CFAP45, CFH, CFHR2, CFI, CFTR, CH25H, CHAF1B, CHAT, CHCHD10, CHCHD2, CHD1, CHD2, CHD3, CHD7, CHD8, CHGA, CHI3L1, CHIA, CHL1, CHMP2B, CHRM2, CHRM3, CHRNA1, CHRNA2, CHRNA4, CHRNA7, CHRNB2, CHRNB3, CHRND, CIAO1, CIB2, CIITA, CIROZ, CLCA1, CLCN2, CLCN4, CLCN6, CLCNKA, CLCNKB, CLDN1, CLEC2D, CLN6, CLN8, CLPB, CLPS, CLTCL1, CLU, CMIP, CNDP2, CNOT4, CNR1, CNR2, CNTN2, CNTN3, CNTN4, CNTN6, CNTNAP2, CNTNAP3, CNTNAP4, CNTNAP5, COA5, COA6, COA8, COASY, COL11A1, COL4A1, COL4A2, COL4A3, COL6A2, COL7A1, COMT, COP1, COPS2, CORIN, CORO1A, COX15, CP, CPA6, CPE, CPT1B, CPT2, CPZ, CR1, CREB1, CREB3, CREBBP, CRH, CRMP1, CRP, CRYAB, CRYZL1, CSDE1, CSF1R, CSF2, CSK, CSMD1, CSNK1D, CSNK1G1, CSRP3, CST3, CST9, CSTA, CSTB, CSTF2T, CT45A5, CTF1, CTLA4, CTNNA3, CTNNB1, CTNND1, CTNND2, CTSD, CTSL, CTTNBP2, CUL3, CUL5, CYBA, CYBRD1, CYC1, CYFIP1, CYP11B2, CYP19A1, CYP1B1, CYP27A1, CYP27B1, CYP2D6, CYP2E1, CYP2J2, CYP46A1, CYP4A11, CYP4F3, CYP7A1, CYSLTR1, DAB2, DAG1, DAPK1, DAPP1, DARS2, DBF4B, DBH, DBI, DCAF11, DCAF13, DCAF4, DCAKD, DCN, DCTN1, DCTN4, DDAH1, DDC, DDX24, DDX47, DDX53, DEFB1, DEFB124, DEFB4A, DEGS2, DENND5A, DENR, DEPDC5, DES, DGAT2L6, DGUOK, DIAPH3, DICER1, DIP2A, DIP2C, DISC1, DKC1, DLG1, DLG2, DLG3, DLG4, DLG5, DLGAP2, DLL1, DLX6, DMBT1, DMBX1, DMD, DMXL1, DMXL2, DNA2, DNAH10, DNAH11, DNAH5, DNAH7, DNAH9, DNAJC13, DNAJC19, DNAJC3, DNAJC6, DNASE1, DNASE1L3, DNM1, DNM3, DNMT3A, DOC2A, DOCK3, DOCK7, DOLK, DPAGT1, DPP10, DPP3, DPP4, DPP6, DPYD, DRD1, DRD4, DRP2, DSC2, DSCAM, DSG2, DSP, DUSP15, DUSP3, DVL1, DXO, DYNAP, DYRK1A, DYRK1B, EARS2, EBAG9, ECE1, ECM2, EDN1, EDN2, EDNRA, EDNRB, EEA1, EED, EEF1A2, EEF1D, EFCAB13, EFCAB5, EFHC1, EFR3A, EGR2, EHD2, EHMT1, EIF2AK3, EIF2B1, EIF2B2, EIF2B3, EIF2B4, EIF2B5, EIF3G, EIF4E, EIF4G1, ELAC2, ELANE, ELK1, ELN, EMC4, EMD, EN2, ENDOV, ENG, ENO1, ENOX1, ENPP1, EPAS1, EPB41L1, EPCAM, EPHA4, EPHA5, EPHA6, EPHB2, EPM2A, ERBB4, ERBIN, ERMP1, ESR1, ESR2, ESS2, ETFDH, ETHE1, ETS1, EWSR1, EXOC4, EXOC6B, EXT2, EYA4, F12, F13A1, F13B, F7, FA2H, FAAH2, FABP2, FABP3, FABP6, FABP7, FAM111B, FAM120A, FAM120B, FAM81B, FAM86B2, FAM8A1, FAM91A1, FAM9C, FAR1, FARS2, FAS, FASLG, FASN, FAT1, FAT3, FBH1, FBLN2, FBN1, FBXL4, FBXL6, FBXO10, FBXO7, FCAR, FCGR2B, FCGR3A, FCGR3B, FCRL3, FCRL6, FDX2, FERRY3, FEZF2, FGA, FGD1, FGD3, FGF1, FGF20, FGF22, FGFR4, FGL1, FHL1, FHL2, FHOD3, FIG4, FKTN, FLAD1, FLG, FLNC, FLT1, FMN1, FMR1, FN1, FN3K, FOXA1, FOXA2, FOXA3, FOXD3, FOXD4, FOXG1, FOXK1, FOXN1, FOXP1, FOXP2, FOXP3, FOXRED1, FPR2, FREM3, FRMD6, FSCB, FSHR, FSTL5, FTH1, FTO, FUS, FUT2, FXN, FYB2, G6PC1, G6PC2, GAB2, GABBR1, GABBR2, GABRA1, GABRA6, GABRB2, GABRB3, GABRD, GABRG2, GABRG3, GADD45A, GAGE8, GAK, GAL, GAL3ST2, GALC, GALNT18, GALNT9, GALNTL5, GALP, GARIN4, GARS1, GATA2, GATA4, GATA5, GATA6, GATAD1, GBA1, GC, GCGR, GCH1, GCK, GCKR, GCLC, GCLM, GCNT2, GFPT1, GH1, GHR, GIGYF2, GIMAP8, GIPR, GIT1, GJA4, GJA5, GJB1, GJD2, GLA, GLCCI1, GLDC, GLI1, GLIS3, GLO1, GLP1R, GLS, GLUD1, GLUD2, GMPPB, GNAO1, GNAS, GNB1L, GNB3, GNPAT, GOLGA3, GOLGB1, GOLM2, GOSR2, GP1BA, GP6, GPD1L, GPD2, GPHN, GPR139, GPR152, GPR174, GPR37, GPRIN3, GPS1, GPSM1, GPX1, GRIA3, GRID1, GRIK1, GRIK2, GRIN2A, GRIN2B, GRIP1, GRK3, GRK4, GRK5, GRM1, GRM3, GRM5, GRM7, GRM8, GRN, GRPR, GSDMA, GSDMB, GSE1, GSK3B, GSTZ1, GTF2IRD1, GTF3C2, GTPBP3, GUCY1A1, GYG2, GYPE, GYS2, H2AC8, H6PD, HADH, HADHA, HADHB, HAMP, HAP1, HAVCR1, HCAR1, HCLS1, HCN1, HCN2, HCN4, HCRTR2, HDAC4, HDC, HDGFL2, HDLBP, HEATR3, HEPACAM, HEPACAM2, HERC2, HEXA, HFE, HHEX, HID1, HIGD2A, HIP1, HJV, HK2, HKDC1, HLA-A, HLA-B, HLA-DPB1, HLA-DRA, HLA-DRB1, HLA-G, HLX, HMGA1, HMGCS2, HMOX1, HMOX2, HNF1A, HNF1B, HNF4A, HNRNPU, HOXA1, HPRT1, HR, HRC, HRH3, HRH4, HSD11B2, HSD17B10, HSD3B1, HSP90B1, HSPA1A, HSPA1B, HSPA5, HSPA9, HSPB7, HTR1A, HTR1B, HTR2A, HTR2B, HTR2C, HTR3A, HTR3B, HTR3C, HTR5A, HTRA1, HTRA2, HTT, HUWE1, HYDIN, IAPP, IBA57, ICAM1, ICOSLG, IDE, IER3IP1, IFI30, IFIH1, IFNAR2, IFNG, IFRD1, IGF1, IGF2, IGF2R, IGFBP1, IGHMBP2, IKBIP, IKBKE, IKZF1, IKZF3, IL10, IL10RA, IL10RB, IL12B, IL13, IL16, IL17A, IL17F, IL17RB, IL17REL, IL18, IL19, IL1B, IL1R1, IL1RAPL1, IL1RN, IL20RA, IL20RB, IL21, IL22, IL23R, IL2RA, IL3, IL33, IL33R, IL36RN, IL4, IL4R, IL5, IL6, IL6R, IL7R, ILK, IMMP2L, IMPA2, IMPDH2, INO80, INO80D, INPP4A, INPP5K, INS, INS-IGF2, INSIG2, INSR, IQCE, IQGAP3, IRAK1, IRAK3, IRF5, IRF7, IRF9, IRGM, IRS1, IRS2, ISCA2, ISL1, ITGA2, ITGA2B, ITGA4, ITGA5, ITGA9, ITGAM, ITIH3, ITIH6, ITK, ITPK1, ITPR3, ITPRID1, ITSN2, JCAD, JMJD1C, JMJD7, JMJD7-PLA2G4B, JPH2, JPH3, JRK, JUP, KANK1, KANSL2, KAT6B, KATNAL2, KCNA1, KCNA2, KCNA5, KCNAB2, KCNB1, KCNC1, KCND2, KCND3, KCNE2, KCNE3, KCNH2, KCNH5, KCNH7, KCNIP1, KCNJ10, KCNJ11, KCNJ15, KCNJ2, KCNJ5, KCNJ9, KCNK17, KCNK18, KCNMA1, KCNMB1, KCNN3, KCNQ1, KCNQ2, KCNQ3, KCNQ4, KCNS1, KCNT1, KCNV2, KCTD13, KCTD7, KDM5C, KDM6A, KDM6B, KERA, KIAA0232, KIAA1210, KIAA1217, KIAA1549, KIF11, KIF2A, KIF4A, KIF5B, KIRREL3, KLF10, KLF11, KLF5, KLF7, KLHL3, KLHL6, KLK1, KLKB1, KLRC1, KLRK1, KMT2A, KMT2C, KMT2D, KMT2E, KMT5B, KPLCE, KPNA7, KPRP, KRT17, KRT18, KRT24, KRT8, KRT83, KRTAP9-3, KSR2, KYNU, L1CAM, L3MBTL1, LAMA1, LAMA2, LAMA4, LAMB1, LAMC3, LAMP2, LAPTM4B, LARGE1, LARS2, LAS1L, LBP, LCAT, LCE3B, LCE3D, LCN10, LDB3, LDLR, LDLRAP1, LEP, LFNG, LGALS2, LGALS3, LGALS8, LGI1, LIAS, LIN7B, LINGO2, LIPA, LIPC, LIPE, LIPG, LLGL1, LMNA, LMNB1, LMTK3, LNPEP, LPA, LPIN1, LPIN2, LPL, LRBA, LRGUK, LRP1, LRP2, LRP4, LRP5, LRP6, LRP8, LRPAP1, LRRC4, LRRC41, LRRC69, LRRC7, LRRK1, LRRK2, LRRTM4, LTA, LTBP1, LTC4S, LTK, LUZP4, LY6G6F, LYRM7, LYST, MACC1, MACF1, MACROD2, MADD, MAGEC3, MAGEL2, MAGI1, MAGI2, MANSC1, MAOA, MAOB, MAP2, MAP2K1, MAP2K2, MAP2K3, MAP3K1, MAP3K15, MAP4, MAP4K5, MAPK10, MAPK3, MAPK8IP1, MAPT, MARS2, MATN4, MATR3, MAVS, MBD1, MBD3, MBD4, MBD5, MBD6, MBTPS2, MCF2, MCM9, MCPH1, MCTP2, MCUB, MDM2, MDN1, MECP2, MED13L, MEF2A, MEF2C, MEGF11, MEN1, MEOX2, MET, METTL1, METTL14, METTL2B, MFF, MFGE8, MFN2, MFRP, MGAT1, MGME1, MGST2, MIA3, MIB1, MICA, MICAL2, MICAL3, MID1, MINDY2, MINDY4, MLC1, MLLT10, MLLT3, MMAB, MME, MMP1, MMP19, MMP3, MMP8, MMP9, MMRN2, MNX1, MOB4, MOG, MOV10, MPDZ, MPHOSPH8, MPO, MPP7, MPV17, MR1, MRE11, MRI1, MRPL3, MRPL44, MRPS16, MRPS22, MRTFA, MRTFB, MS4A10, MS4A2, MS4A6A, MS4A6E, MSH2, MSH6, MSR1, MST1, MST1R, MSX1, MT1A, MTCL3, MTFMT, MTHFR, MTHFS, MTMR12, MTMR2, MTMR8, MTMR9, MTNR1A, MTNR1B, MTO1, MTR, MTRR, MTSS2, MTTP, MTX1, MUC1, MUC13, MUC2, MUC3A, MUC4, MUC5B, MUC7, MX1, MXRA5, MYB, MYBBP1A, MYBPC3, MYCBP2, MYEF2, MYG1, MYH13, MYH14, MYH4, MYH6, MYH7, MYH7B, MYH9, MYL2, MYL3, MYLK, MYLK2, MYO6, MYO7B, MYO9B, MYOF, MYOM1, MYOZ2, MYPN, MYT1L, NAA10, NAMPT, NAPRT, NAT2, NAV1, NAV2, NBEA, NCAPD2, NCF1, NCF2, NCF4, NCKAP1, NCKAP5, NCOA6, NCS1, NCSTN, NDE1, NDP, NDUFA1, NDUFA11, NDUFA2, NDUFAF1, NDUFAF2, NDUFAF5, NDUFS1, NDUFS2, NDUFS4, NDUFS6, NDUFS7, NDUFV2, NEB, NEBL, NECAP1, NEDD4L, NEDD9, NEFM, NEGR1, NELL1, NEU1, NEUROD1, NEUROG3, NEXMIF, NEXN, NF1, NFASC, NFAT5, NFATC1, NFE2L2, NFIA, NFKB1, NFKB2, NFKBIA, NFKBIE, NFKBIL1, NFS1, NFU1, NGLY1, NHERF1, NHLRC1, NID1, NIPA1, NIPA2, NIPBL, NISCH, NKX2-1, NKX2-2, NKX2-3, NKX2-5, NLGN1, NLGN3, NLGN4X, NLGN4Y, NLRP1, NLRP3, NLRX1, NME7, NME8, NOD1, NOD2, NOG, NOS1, NOS1AP, NOS2, NOS3, NOTCH1, NOTCH2, NOTCH3, NOTCH4, NPC1, NPC1L1, NPC2, NPEPPS, NPFFR2, NPHP1, NPPA, NPPB, NPR1, NPY, NQO2, NR0B1, NR1H2, NR2F1, NR3C1, NR3C2, NR4A2, NR5A1, NRG1, NRP2, NRXN1, NRXN2, NRXN3, NSD1, NSUN7, NT5C1B, NTAN1, NTNG1, NTRK3, NUAK1, NUDT7, NXPH3, OAS1, OAS3, OBSCN, OBSL1, OCA2, OCRL, OGA, OGG1, OLFM1, OLR1, OPA1, OPCML, OPHN1, OPRL1, OPRM1, OR10V1, OR13G1, OR13H1, OR1J1, OR2M2, OR4M2, OR5AC2, OR8H1, OR8K3, ORMDL3, OSER1, OSGIN1, OTC, OTOA, OTOGL, OTUD4, OTX2, OXTR, P2RX7, PABPC4L, PACRG, PADI4, PAFAH1B1, PALLD, PAM, PANK2, PARD6A, PARK7, PARL, PARP8, PASK, PAX4, PAX5, PAX6, PC, PCBD1, PCDH11X, PCDH15, PCDH19, PCDHA13, PCDHB16, PCDHB4, PCK1, PCK2, PCLO, PCNA, PCOLCE, PCSK2, PCSK9, PDCD1, PDCD4, PDE5A, PDGFRA, PDIA4, PDK4, PDLIM3, PDLIM5, PDX1, PDYN, PDZD2, PECAM1, PER1, PER2, PEX7, PFKFB1, PGAP1, PGAP6, PGBD1, PGBD4, PGLYRP2, PGLYRP3, PGLYRP4, PHF2, PHF20, PHF3, PHF8, PI3, PIAS1, PICALM, PIGA, PIGF, PIGN, PIGO, PIK3C2G, PIK3C3, PIK3R1, PIMREG, PIN1, PINK1, PIR, PITX3, PIWIL4, PKD2, PKHD1L1, PKP2, PLA2G2D, PLA2G4A, PLA2G6, PLA2G7, PLAT, PLAU, PLB1, PLCB1, PLCD1, PLCD4, PLCXD3, PLD2, PLD3, PLEC, PLIN1, PLN, PLOD3, PLPP3, PLXNA4, PLXNB1, PNKP, PNP, PNPLA1, PNPLA2, PNPO, PODXL, POGZ, POLG, POLG2, POLR2A, POLR2M, POMC, PON1, PON2, POT1, PPARA, PPARD, PPARG, PPARGC1A, PPARGC1B, PPIP5K2, PPM1D, PPP1R15B, PPP1R3C, PPP2R1B, PPP2R2B, PPP3CA, PRCP, PRDM1, PRDM16, PRDX4, PRF1, PRICKLE1, PRICKLE2, PRKAG2, PRKCA, PRKCD, PRKD1, PRKN, PRL, PRNP, PROCR, PRODH, PRPF39, PRPS1, PRRT2, PRSS53, PRSS8, PRTG, PSAP, PSEN1, PSEN2, PSENEN, PSMA6, PSMB9, PTCH1, PTCH2, PTCHD1, PTCHD3, PTEN, PTF1A, PTGDR, PTGDR2, PTGER2, PTGER4, PTGES2, PTGIS, PTGS2, PTH2R, PTK2B, PTK7, PTPN2, PTPN22, PTPN23, PTPRD, PTPRK, PTPRT, PURA, PUS1, PWWP2A, PYGO1, PYY, RAB11FIP5, RAB29, RAB2A, RAB34, RAB39B, RABGGTA, RAC1, RAD21, RAD21L1, RAD50, RAD51, RAD52, RAF1, RAI1, RANBP2, RANBP6, RANGRF, RAPGEF4, RAPSN, RARS2, RASGRP3, RBCK1, RBFA, RBFOX1, RBFOX3, RBM20, RBM28, RBM43, RBP4, RBPJ, RELN, REN, RERE, REST, RETN, REV3L, RFX2, RFX3, RFX6, RFX8, RGMA, RGS2, RGS7, RIC1, RIMS1, RIMS3, RIN2, RIPK2, RIPK4, RMND1, RNASET2, RNF114, RNF128, RNF213, RNF32, RNF38, RNLS, RO60, ROBO2, ROS1, RPL10, RPS6KA3, RREB1, RRM1, RRM2B, RTEL1, RTF1, RTKN2, RTL4, RTN4R, RTN4RL1, RUBCN, RUNX1, RUVBL1, RXRG, RYR2, RYR3, S100B, S1PR1, S1PR3, SACS, SAE1, SAMHD1, SARS2, SATB2, SATL1, SBF1, SCARB2, SCG2, SCG3, SCGB1A1, SCGB3A2, SCN1A, SCN1B, SCN2A, SCN3A, SCN4A, SCN5A, SCN8A, SCN9A, SCNN1A, SCNN1B, SCNN1G, SCO1, SCO2, SCP2, SCRIB, SCUBE2, SDHA, SDHAF1, SDHD, SDR39U1, SEC23A, SEC24D, SEL1L, SELE, SELL, SELP, SELPLG, SEMA4G, SERAC1, SERPINA1, SERPINA3, SERPINA5, SERPINB4, SERPINI1, SESN2, SETBP1, SETD2, SETD5, SETDB1, SETDB2, SETX, SEZ6L2, SFTPA1, SFTPA2, SFTPB, SFTPC, SFTPD, SGCA, SGCD, SGCG, SGSM3, SH2B1, SHANK1, SHANK2, SHANK3, SIGMAR1, SIK1, SIPA1L1, SIRT1, SIRT3, SKI, SKIC2, SKIC3, SLC11A1, SLC11A2, SLC12A3, SLC12A5, SLC12A6, SLC13A5, SLC15A1, SLC15A4, SLC16A1, SLC16A2, SLC16A3, SLC16A7, SLC17A3, SLC17A9, SLC18A1, SLC19A2, SLC19A3, SLC1A1, SLC1A2, SLC20A2, SLC22A23, SLC22A25, SLC22A4, SLC22A5, SLC22A9, SLC23A2, SLC25A22, SLC25A3, SLC25A39, SLC25A4, SLC25A43, SLC26A1, SLC26A4, SLC26A5, SLC29A3, SLC29A4, SLC2A1, SLC2A2, SLC2A3, SLC2A4, SLC30A3, SLC30A5, SLC30A8, SLC35A2, SLC35A3, SLC35B2, SLC35D3, SLC39A11, SLC39A5, SLC40A1, SLC41A1, SLC44A2, SLC4A10, SLC4A3, SLC4A4, SLC5A1, SLC60A2, SLC6A1, SLC6A12, SLC6A13, SLC6A2, SLC6A3, SLC6A4, SLC6A8, SLC7A1, SLC7A2, SLC9A1, SLC9A6, SLC9A9, SLCO1B3, SLCO1C1, SLFN5, SLIT3, SLITRK1, SLK, SMAD3, SMARCC1, SMARCC2, SMC3, SMCHD1, SMPD1, SMYD3, SNAI1, SNAI3, SNAP25, SNAPC5, SNCA, SNCAIP, SNIP1, SNRK, SNRPN, SNTA1, SNTG1, SNTG2, SNX19, SNX5, SOAT2, SOCS1, SOCS3, SOD3, SORBS1, SORCS1, SORL1, SORT1, SOS1, SOX17, SOX5, SOX7, SOX9, SPAG17, SPATA13, SPATA21, SPATA31F1, SPATA32, SPEG, SPG11, SPI1, SPINK5, SPP1, SPP2, SPTAN1, SPTBN5, SREBF1, SREBF2, SRGAP2, SRGAP3, SRI, SRPK2, SRPX2, SRSF7, SSTR5, SSX1, ST3GAL5, ST3GAL6, ST6GALNAC5, ST8SIA2, STAP1, STARD6, STAT2, STAT4, STAT6, STEAP4, STK10, STK39, STRADA, STS, STX1A, STX1B, STXBP1, STXBP3, STXBP5, STXBP5L, SUCLA2, SUCLG1, SUCO, SULF1, SULT1C3, SUMF1, SUMO4, SUOX, SUPT16H, SURF1, SV2B, SVIL, SYN1, SYN2, SYNE1, SYNE2, SYNGAP1, SYNGR1, SYNJ1, SYNM, SYT2, SZT2, TAAR2, TACO1, TAF1, TAF1C, TAGAP, TAMALIN, TAP2, TARBP1, TARS2, TAS2R3, TAS2R50, TAS2R9, TAX1BP3, TBC1D23, TBC1D24, TBC1D30, TBC1D4, TBCK, TBK1, TBL1XR1, TBP, TBR1, TBX18, TBX2, TBX20, TBX21, TBX5, TBX6, TBXA2R, TBXAS1, TCAP, TCF20, TCF21, TCF3, TCF7, TCF7L1, TCF7L2, TDG, TDO2, TECTA, TENM1, TENM4, TERT, TET1, TEX13B, TF, TFAM, TFCP2, TFR2, TGFB1, TGFB3, TGFBR2, TGM2, TGM4, TH, THADA, THBD, THBS1, THBS2, THBS4, THEM4, THPO, THRA, THSD7A, THSD7B, TK2, TLL1, TLR2, TLR3, TLR6, TLR7, TM4SF19, TM6SF2, TMC3, TMC6, TMEM39A, TMEM43, TMEM70, TMLHE, TMPO, TMPRSS6, TNC, TNF, TNFAIP3, TNFRSF14, TNFRSF1A, TNFRSF1B, TNFRSF25, TNFRSF4, TNFRSF6B, TNFSF11, TNFSF15, TNFSF18, TNFSF4, TNIP1, TNK2, TNKS, TNNC1, TNNI3, TNNI3K, TNNT2, TOMM40, TOP1, TOPORS, TOR1AIP1, TPGS1, TPH1, TPH2, TPK1, TPM1, TRA2B, TRAF3IP2, TRAF7, TRAK2, TRAPPC14, TREM2, TREML2, TREX1, TRHR, TRIB1, TRIM17, TRIM21, TRIM54, TRIM55, TRIM63, TRIO, TRIP12, TRMT10A, TRMT44, TRMU, TROAP, TRPC4, TRPC5, TRPM1, TRPM2, TRPM4, TRPM7, TRPV1, TRPV3, TRPV4, TRRAP, TSC2, TSEN15, TSFM, TSHR, TSLP, TSPAN12, TSPAN17, TSPAN7, TTC19, TTC7A, TTF2, TTN, TTR, TUBA1A, TUBA3E, TUBB2A, TUBGCP4, TUBGCP5, TUFM, TUSC3, TWIST1, TWNK, TXLNB, TXNRD2, TYK2, TYMP, UBA7, UBE2F, UBE2T, UBE3A, UBE3B, UBE3C, UBN2, UBR3, UBR5, UCHL1, UCP1, UCP2, UCP3, UGDH, UGT2A1, UGT2B10, UNC13B, UNC5C, UNC79, UNC80, UNC93A, UNC93B1, UPF3B, UQCRC2, USF1, USH2A, USP15, USP24, USP30, USP46, USP54, USP7, USP9X, UTP6, UTS2, VAMP7, VARS2, VAV3, VCAM1, VCL, VCP, VDR, VEGFA, VEGFB, VEGFC, VIP, VLDLR, VNN1, VPREB1, VPS13A, VPS13B, VPS35, VSIG1, VWA3B, VWF, WDFY3, WDFY4, WDR31, WDR4, WDR45, WDR62, WDR93, WFS1, WNK4, WNT1, WNT4, WNT5B, WWC3, WWOX, XBP1, XDH, XIAP, XKR3, XPC, XPO1, XPO5, XRCC4, XRN2, XYLT1, YDJC, YWHAE, ZAN, ZBTB20, ZBTB41, ZC3H12B, ZC3H14, ZC3HAV1, ZEB2, ZFAND3, ZFP36, ZFP57, ZFP69, ZFPL1, ZFR2, ZFYVE16, ZFYVE26, ZHX3, ZKSCAN5, ZMIZ1, ZMPSTE24, ZMYM2, ZMYND11, ZNF143, ZNF157, ZNF202, ZNF213, ZNF224, ZNF236, ZNF292, ZNF311, ZNF335, ZNF407, ZNF420, ZNF44, ZNF45, ZNF451, ZNF517, ZNF559, ZNF627, ZNF638, ZNF668, ZNF683, ZNF713, ZNF750, ZNF75D, ZNF77, ZNF774, ZNF778, ZNF780B, ZNF79, ZNF81, ZNF813, ZNF816, ZPBP2, ZSCAN29
